Paper: PMC8098004
Gene lists read by software from the paper's tables and supplementary files (Rummagene). Names were converted to human gene symbols, whatever the organism studied; row order is not kept.

Column: NIHMS1622396-supplement-2.xlsx-Supplementary_Table_10-Unnamed_3
Caption: = 52 brains17 from the lateral temporal lobe, a region affected early in AD (**Supplementary Tables 1**)
Genes (568): UNC79 NCAPH PRUNE2 EZH1 MAPKAPK5 PTPN23 TCF20 RBBP4 SEMA4B MCAT PDRG1 KIAA1671 GCDH TMEM120B MAB21L1 INTS1 NRP1 MAEA FICD DNPEP NTRK2 CA11 COL12A1 UCKL1 SPMIP3 NELL1 ZNF394 RRAGC GPSM1 FAXC VPREB3 GPRASP3 FOXN3 BMPER TNIK C7orf25 CRTAM TPRG1L TRIB1 AGTRAP DCXR ST6GALNAC2 PPA1 GLI1 KMT5C DTNA AMDHD2 FRMD4B PCOLCE2 WIZ HNRNPA3 RFX4 AGL PDE4D RITA1 KIAA0040 CTF1 PPP3R2 TDRD12 BST2 FHOD1 CCNL1 HTT SIVA1 GHDC SLC27A3 MAMSTR SPPL2C PPP1R8 PGAP6 CCDC181 C20orf204 SASH1 MYRIP RGS7 ACTRT2 CSNK1G2 SHCBP1 LIN9 NRN1 HIVEP1 WNT2B SLC25A35 RCN3 TIMM13 FOSL2 CTSF DNAJA1 USP9X CLEC16A TNIP2 NUPR1 PARD3B TNFSF18 ETV6 HTRA1 METTL27 TARS3 LMO7 KLHL26 CHCHD4 DYRK3 CSTPP1 TLCD3B FAAP20 POLR1E B3GNT7 C2CD4A ARHGAP22 RTL6 IL20RA PTGR3 CLN6 S1PR3 EPAS1 GPR146 ESS2 ZNF621 VWA5A ST6GALNAC6 CHLSN RPS15A SPATA33 SOX17 FBXL14 MRM3 AFF3 CFAP144 SCO2 GOLGA5 SPRY1 GNPTAB OPCML SLC25A1 AIRIM NTM SLC33A2 GOLM1 ANKRD27 KCNIP3 FGF2 BCOR GPR101 CDH2 PHLDA1 SYT16 GARIN1B PXDN C1QTNF5 HAPSTR1 GALNT4 TRAF2 CRACDL RAB27B SLC25A47 EGLN3 CTSO PSMA5 CALM2 TBL2 MYO1C TBC1D32 THRA MTFR1 IZUMO1 HHAT NREP BTD CDH8 SET TCEAL6 ZNF778 C19orf44 NPVF PPP2R5B PLCL2 ITPRIPL1 MAMLD1 TCP11 EPOP DYSF MSRA CHDH EFNA2 SLC37A3 ST18 HECTD2 UBAP2 ADAMTS17 NRIP1 TKT PHB1 FILIP1L XPO5 PRRC2B ITGA9 GTF3C2 HCFC1R1 SMIM12 PROM1 TNXB PPP6R2 KCNMA1 NR5A1 H2BC17 NID1 ALDH1L1 DDAH1 ZPR1 NSDHL RAB40B TSHZ1 TTC34 PLEKHG6 TUBGCP3 ZNF57 TUBD1 CAMTA1 BHLHE22 ABCA5 EHD3 TIMCC PTGDR2 TMEM235 KCNE2 GCNT4 KCNT2 NSG2 LYRM7 STARD13 DMXL2 TEK LMF2 MAN2B2 TBX6 FZD2 SULF2 CRISPLD2 RHOT1 CCNF SH3GL3 GNGT2 USB1 FAM20A VAPA DEPDC1 ZNF76 EPC2 DIPK1C KLF2 INSM1 CPEB3 BLVRA EIF5A TRIM47 INPP5B ZC3HC1 DUSP6 ARSG DAD1 BACH2 PDXP SPSB4 PDE4DIP ZSCAN23 USP42 GALNT16 MACROH2A1 MBLAC1 HTR7 MN1 CDK15 STEAP1B RMDN3 COL22A1 SOX4 TIGD7 IGFLR1 HRH4 MBTPS1 LHFPL1 TIFAB NAALADL2 FKBP5 MAP3K14 GIPR B4GALT6 NOC2L ZNF835 DMRTA2 ME3 CRTAC1 BRME1 CRELD2 NT5E TBC1D19 CRAT RGS3 SLC22A7 MKNK2 ZNF536 SPOCK2 COL6A1 SPEF2 RAPGEF4 MBP WRAP73 NUDT3 MESP1 IL17REL PRDM2 PA2G4 PM20D2 KCNIP1 KDELR2 YBX3 DOLPP1 LCN10 SLC44A3 DIP2B ZNF532 RAP1GAP2 RPH3A CELF1 ZC3HAV1 CFAP61 KPNA6 SDF2L1 TMEM178A GPR75 FIP1L1 AVPR1B MRPS30 PBX1 GPR137B HACL2 EEF1D LGI2 SERPINE2 MRPL46 TMEM185B LARGE1 ANKDD1B KHDRBS3 MRAS EPS8L3 TRIM67 TMEM17 LYPD6B MSI2 EPB41 TNFRSF9 CEBPG SHISAL1 SPACA1 MUSTN1 SEBOX CST6 FBXO44 PTPRS CHSY1 TBC1D16 PGF VASP RTN4 VPS39 GAREM2 EIF3B SVOP SLC47A2 NUDT8 TEX29 TCF25 SEC61A1 CD274 CDCA5 CAMTA2 RRM2 ZNHIT1 GARRE1 RBM42 BCAS4 ODF2 INPP5A TRIP10 EPB41L2 MYCL E2F2 BLOC1S3 OGDH EVL CACNB2 BCAS3 ALDH3A1 FGF1 PHYH NEK10 AEN EMILIN1 CLPB SMARCAL1 RTF1 SYN3 HS3ST6 CREBBP ZNF696 PCYT2 ALOX12B ENHO SH2B1 NRXN1 NTPCR TMEM175 TMEM129 ETV7 TMEM209 C10orf143 NXN CEP72 TBR1 MTDH UBIAD1 KCNN2 ITPKB NDUFA2 CTSD DENND1C CBX7 NT5DC2 NAGLU KRT40 SPOUT1 SLC9A9 GABBR2 ACOT6 NCKAP5 SUGP1 LTF GRM4 ARRDC5 PIP4K2A PABPN1L ABCA7 ARHGAP39 LPCAT4 GCNT1 FNDC1 PFKFB3 NPRL3 SLC35F2 ZNF565 UVRAG NOTUM NAB2 SPATA13 ING5 TMEM52 UBR4 ICA1L UBAC1 FKBP8 SPATC1L ZNF771 PGD GLB1L2 CSMD1 ETV2 PTPRE ZNF7 CCNE1 ARFGAP3 PYDC2 ENTREP1 SLC38A2 TIPE3 RASAL2 LRRC34 TP73 MAPK1IP1L MAFB SLC38A11 SHANK1 PWWP2A SLC16A14 CATSPER4 ADAMTSL5 CTSB CLCN7 PHLPP1 ASPSCR1 PODXL KLHL22 KLF9 MRPS12 KIF12 SYMPK MYO15B FAM184A BFSP1 BEX1 SLC35F6 HMGCL ZFAND2A MED11 B4GALNT4 ARHGEF18 PTP4A1 GRK6 SNX10 ASAH2B SPP1 MACROD1 POU2F2 ZNF488 CACNG7 IL6R CYC1 GRK4 OVCH2 PSMB2 OSBPL8 SLC15A4 BTBD3 GBA1 ADAMTS14 ZBTB32 FGFBP3 ELP6 DPP3 FHIT BCL11B ANO10 KLHL35 ELMO1 PEPD CDK5R1 FRAT2 BCLAF1 ACBD4 STX11 GLT1D1 LINGO1 ATPSCKMT TAF1B KCNG2 FANCC NR2E1 PLA2G6 BCAT1 DCSTAMP NFKBIZ FGF12 RFLNA SLC4A11 MACF1 TMEM11 ADAMTS2 FGF5 SRSF12 RNASE12 R3HCC1 ABCG1 PDE4C PLPPR4 PIWIL4 KRT222 NFIL3 PDE4A

Column: NIHMS1622396-supplement-2.xlsx-Supplementary_Table_13-Unnamed_9
Caption: = 52 brains17 from the lateral temporal lobe, a region affected early in AD (**Supplementary Tables 1**)
Genes (1659): SLC66A2 FILIP1L MST1R N4BP1 IFNAR2 DACT1 LARS2 RBM6 ZNF544 ASL ANKMY1 CMTM1 CABP1 TRPV2 CCDC122 PCDHB5 TRAF6 POPDC2 DMKN PALM FAM110D NSUN4 C8orf58 GDE1 MDH1B HOXA3 NUF2 TTC4 SERHL2 FLACC1 CPA4 CADM2 MDK OSTM1 GRK4 UNC45A NUDT17 NGB KDELR3 WDR93 CDHR1 NOL6 ALMS1 TIAM2 SPHK1 TTLL5 SYS1 SYNGR3 SAXO4 EXOSC1 FCN1 LHB PEPD SANBR NPHP4 NAPB CDKN2A CD200R1 EFEMP1 CENPH SPIRE2 PPP6R2 PNO1 GALP KLHDC7B LIG3 ABCA5 TBC1D16 SIRAL2 SPATC1L TSFM SERPINF2 EMILIN3 TCTN2 NPRL3 MIOX GALNT1 KSR1 PEAK3 CLXN EPPIN MFN2 CASP7 ARHGAP19 RABEP1 SAPCD2 ZNF276 MTMR3 PCDHGC5 RMI2 LACTB2 MED24 LRRIQ4 PHB1 FBXO9 H4C2 BOC ACTN3 C19orf44 TNFRSF18 ATP8B4 ALDH3A2 ORMDL1 MPZ TMED5 PLAUR FGFBP3 SUN3 KCTD10 NBPF3 AGTRAP NDUFS5 KCNN3 FASN CFAP61 FABP9 PIGO IPO8 BNIP5 ZSCAN31 ARV1 PTGES ACYP2 TTLL12 PTGR2 DIP2B TRIP10 BABAM2 SDK2 DRC10 PMEPA1 MINK1 ITGBL1 IZUMO4 RAC1 BRME1 MFF RYR1 OAS2 MRPL15 CELSR3 TCF7 PNPLA1 ESCO2 RAB36 GPATCH2L SBNO1 FANCG CD34 KLRC4 VPS13A LETM1 ADAMTS2 LCN12 TBX1 TRIB3 HEATR4 SCIMP CR1 RPS6KA2 BHMT2 MAPDA ZNF710 NINJ1 OR5P2 SLC11A1 AGA PSMC1 EEFSEC WFDC13 BHMT RGR SETX CDT1 GRID2 COL6A1 TMEM63B SSPN ZNF576 TMEM107 TAFA2 GPR107 CYP21A2 CAMKK2 NSD2 CRMP1 LXN ZNF501 KCNIP3 DEPTOR BCL2L13 SH3GL3 OPTN PALD1 ATP8A1 COL18A1 PAQR6 GGCT CNTNAP2 ECD URI1 APIP COPA STIMATE CPS1 CACNB1 GSTT1 AQP11 ERAP1 MRPL39 PLXDC1 PALLD BTN3A1 MINDY1 CIZ1 ANKS1A FIGNL1 MYO9A ANXA11 SFI1 SCML4 RNF212 DHRS12 DNALI1 MTUS1 TTC32 STX18 WDR33 H2BC5 SF3A2 HECTD2 CAMKK1 ANAPC4 SPG7 NUDT2 OAS1 VASP PPIP5K2 MATN2 NANOS1 DDX6 PARVB FRA10AC1 TMEM259 KLHDC10 GRIN2A RGL2 EEF1G TIMP4 NUP35 DYRK3 CACNA1C GSTO2 SPOCK1 QSOX2 SETD9 TNF TBXA2R DENND3 BDKRB2 RCCD1 MVB12A ERICH1 AP1G2 DEFB134 NKX6-2 FTO ZSCAN12 NOS1 ADNP TROAP PDE6C USP10 HTR3D IL10RB WFDC6 IGFBP5 NMUR1 PHTF2 CD40 FHL2 NPVF JAK1 KIAA0408 UNG CNTNAP5 ING1 TIMM13 CFAP68 TANGO2 MCF2L SPNS3 SYT8 RAB17 EMILIN2 UBA52 NAALADL1 RPAP1 CENATAC CLPS AGPAT1 LRBA C6orf89 FOXN3 TAPBPL TMEM185B ETV2 RALGPS1 ELP5 AMPD3 FBXW8 FAM221B L3MBTL2 PDHB CHIA FAM53B SRGN IKZF1 RUNX2 COL6A2 VSTM4 STARD5 FOXB2 SPATA1 CRIPTO ARHGEF12 GLIPR1L2 POLA2 SOS1 CHN2 KCNG4 OR51F1 CHAD CSGALNACT2 OCIAD2 ACSL3 MRPL33 TARP LRRC27 WFIKKN1 SYTL2 HPS4 KLF1 FARSB HLA-C ACSS2 HLA-DOB ITGB2 RARRES1 C12orf60 MRM3 QSOX1 RDH13 DCLRE1B PPA1 AXIN1 PDYN CEP63 ZAR1 PKMYT1 TRIM15 GAA KNSTRN TMEM80 RDH12 TFCP2 ARK2C EXOC3 TEKT3 SPSB4 STAT6 EXOSC3 FOXF2 PM20D1 COLEC11 MXRA7 RBFA UNKL SBF1 CDC25A ECI2 TRIM63 DENND2B LY6G6F MCEE CNKSR1 CHEK2 THSD4 MAPT CAV1 NGFR PPIL2 UFSP2 MCC MLH3 CRB2 SPPL3 TEX14 VPS53 LEPROT GUCA1B ARL5B LRP2BP SERPINA9 ALDH8A1 SOAT1 LURAP1L FMN2 LAD1 ANKRD16 CPA1 H3C3 IL32 PDS5B FBXO44 MET MFNG HSPB6 SORCS2 NANP KCNRG EEF2K ESPNL MEIOB ZNF132 FRMD4A EXOC2 WLS HPR SLC28A1 EEF1AKMT3 ALOX5AP SERPINI2 XKR8 MAT2B FYN PDLIM7 DUS3L ZNF205 GPR4 TXNL4A ICAM3 SLC27A5 TMEM179 TMEM9 ELMO2 EFCAB5 MACROD2 ADAMTS12 RAP1GDS1 PRX TAP1 NUP98 IL15RA C12orf43 SLC8B1 IRAK1BP1 UBE2V1 SDF2L1 TMEM98 WDR25 ALDH2 DYNLT2B ECPAS CLCN6 OLA1 TTC12 COX8C CCDC9B PDE6D YBEY DDIAS TFB1M ACP6 ADD2 HMGCS2 NME1-NME2 RHPN2 INPPL1 SLC7A9 UPK1A ERP27 POU5F1 PSMC3IP CLPB GARIN1B AKIP1 ST14 PXK BIRC7 EIF2B4 CD14 POFUT3 FSTL4 AK2 EMC9 MROH8 POLR1D FAM174C RNF40 TPD52L1 SETD7 AMFR FEZ1 C1orf141 IL12RB1 NRDE2 INO80E PRKAR1A TCEA3 HLA-DQA2 ABT1 FPGT KITLG CALML4 RFLNB ZNF618 CST2 ZSCAN29 NTRK1 H4C6 NSG1 ORAI1 PHF1 SPMIP8 HTR2B EYA3 NEDD9 KRT81 SPRED2 TRIM4 TNFRSF19 CR2 CPAP OR8A1 PEDS1-UBE2V1 CTNND1 ZNF589 NARS2 ANKRD22 SCAP PRIM1 DPP8 RAPSN ACYP1 MTHFR SERPINB9 PMM2 RUFY1 JAG1 SAXO6 DHDH DECR2 ABCC3 CAVIN3 DFFB SLC35C1 AMT TIPIN IMPA1 CSTPP1 PXDNL SPOCK2 AACS ABHD12B MOBP TSPAN10 RPL8 HMBOX1 ARTN TENT4A SLC49A4 CAB39L TRIM45 SETBP1 RRP7A TMEM97 VCL BCL11A LY6D ITIH4 S100A13 ENTPD4 CPNE1 WARS1 CD52 ZMYND15 NMRK1 MTCH2 STRC NUB1 TAP2 METTL27 METTL21C KIF2C LDHC MAD2L1BP CFAP95 FBN1 NLRP12 CCNY A4GALT OXER1 C1GALT1 SLC9C1 CDYL SRA1 ADAM8 PHF11 RITA1 ZNF707 RFLNA SERPINB6 CEP128 NKAIN4 TIGD5 CAMKMT MAJIN RREB1 RAB3B SCG5 VKORC1 MED10 SCRN1 NECAB2 SLA PPFIA1 P3H1 PERP PSMB9 ARFIP1 SPACA9 NME2 GSTM5 ATG10 PSCA COL4A3 ALLC ADCY3 ACTA2 ACOT6 ZNF502 CALML3 LGALS9 TTC21B CLDN20 COL13A1 GABBR2 GUCY2D PXMP2 HFE DNASE2B PRDM2 AP1M2 KCTD21 WFS1 KCNK17 SERPINE1 SFXN1 GNPTAB LIN52 CCDC57 ZNF311 LIPT1 SACK1G KLC3 SLC10A1 H4C3 TST TSPAN11 C1orf54 SULT1A2 TRIM69 PCNX4 CCDC171 SAAL1 CHI3L2 PROCA1 VILL PIGB CTSH KIF25 PRF1 GAB2 ECM2 BLOC1S2 KDM8 SUPT3H ACOT1 PTK2 FARP1 RCVRN SPMIP5 RAB7A BRCA1 ANXA13 MAPKAP1 INTS14 CLEC11A DLD INTS1 THOC5 GATAD2B TTC3 NUP42 RDM1 LMF1 GSTM2 DNLZ GNGT2 CEP112 DONSON INSYN1 DLG2 ZYG11A SH2D6 ADAMTS13 MTURN CHRNG KRTAP17-1 CDK10 GRID1 PPM1M SLC67A1 SLC38A10 ZNF467 PDE7B USH1C MCMBP KIAA0232 NEK1 STON1-GTF2A1L SLC66A1 SPON2 CIB2 LRRC74A C20orf141 EIF4A3 SLC20A2 SEC31B TMPRSS5 FANCA PGGHG TMEM255B ABO FOXRED1 OR7C1 DHODH CAV2 STRADA CENPE ARHGEF19 HADHA GNB5 OTOF ATP6V1C1 GGTA1 NLRP2 IDH3A FAHD1 APOA1 SNX17 C19orf47 OTUB1 IRAG1 HLA-DQB1 LRIT1 PHOSPHO2 CENPP FMO2 ROCK2 CYP2D7 ZFTRAF1 ZC3H3 TNS3 OPA3 SLC3A2 C2CD2 PRKCA RAET1E MBD3L2 SRGAP2 WFDC3 BRWD1 ACLY GGT7 EFHB SIRT6 PDE8B FAM234A CALN1 AKAP13 SELPLG LYSMD1 MRPS12 SURF6 RNF213 ZNF774 MKRN2 TC2N CARS2 PSMD1 HSD3B2 KRTAP10-2 AKIRIN1 CEP76 CCDC117 PRPH YWHAE TCP11 PHYHIPL CENPN DNAI1 ZNF396 SLC25A26 ZHX2 KRTAP5-2 PKP1 RBPMS2 MCOLN2 ARMH4 BMS1 TMEM186 RET TG EPS8L3 TRIOBP CLN5 USP47 C1orf159 SFXN4 ZC2HC1C TSPO TMEM258 CCDC136 SACK1H TPM2 APOL2 TBCD PGD GTF3C4 RNF122 TMEM128 ABHD12 GSTZ1 ABLIM3 CLDN15 PDE1A PARVG DFFA ITPR1 VPS41 LIMK1 PCDHA10 OR2AE1 FANCM NRF1 UTF1 VHL PAQR7 FOXK2 RIBC2 SNX31 VIPR2 IRF6 CCL25 FRAT1 LCE2B COL15A1 CD36 CLDN7 P2RX4 NIP7 ANKRD26 TEX26 VEGFA KCNK7 DTD1 SLC38A1 ODF1 VPREB3 PRKCE CD300C DBF4B CHRM5 LRRCC1 CAT TDRD5 APOA5 YWHAQ OR7A5 NME1 H2BC11 DGUOK RRN3 SIL1 LTF TMEM216 MRPL44 GLMP KCNH1 POLE WARS2 MPRIP CLEC3B PRSS21 RAET1L MCFD2 MFGE8 EXOSC6 SEC61G FHL5 TPO SHMT1 DLG4 DAND5 BCL2L14 SPATA7 KLRC2 RNASEH2B F11R ZNF287 AFG3L2 COMMD5 FBLN2 FTCD SLC25A34 CMTM7 ZNF7 KLRC3 RGL3 TMEM89 NUP107 NXNL1 RAMP3 HDDC2 KCNIP1 GFPT2 GGTLC1 NAGLU CDKL1 VPS13D SUCLA2 ATP6V1C2 PHACTR3 GAS7 MED15 CDH23 OLIG2 CFAP20 SYNM PCDHB3 GEMIN7 SPRN TRAPPC2L MUC13 TSHR SVBP NAPRT H2AZ1 RPH3AL FECH JUP TTI2 RAB23 WDR88 AADAT AURKC REPIN1 FOXRED2 PTGIS AZIN1 FGF8 AGL RRAGD WDR41 FABP6 CRYBB3 UQCR10 SCGB1A1 SURF1 PNLDC1 BID DMPK CCNF BICRA CHRNA5 WFDC2 ELAVL1 ALOX12 CCDC127 WFDC10B RTN4R FBXO15 TMCC1 UBE2L3 XAF1 NUSAP1 IQCN ARPC2 POMT1 B3GLCT RAP1A GPSM1 AP1M1 SLC4A11 EXT2 RAB3A PTGR3 LCMT2 MEDAG KLB GLB1L2 GSDMD SEMA4B CCDC88B GPER1 PDE1B TRAIP FRMD6 MEAK7 PCBP3 RAB6C RBCK1 ARHGAP29 LOXL1 CRLF1 CA12 SELENOV ASF1A GSDME STX8 GNB1L ZNF821 CARS1 PSMD9 SLC25A29 SEMA3F AMH BPIFB4 TFPI ACAP3 TUBA3D ZDHHC18 PFAS MXI1 PAQR8 TRIM47 CD47 MRPL43 OR6S1 TEX29 SRP19 TPSAB1 TAC3 TRIM67 CLN8 SDHB TCF19 RPS20 ZNF214 PCDHB7 EHD4 NCKIPSD DNTTIP2 ADA2 GGCX PAPPA2 SF3A1 RASL12 CACNA2D4 WAC WDR49 AP3D1 WDTC1 CEP192 DCP2 PCDHB8 GPR146 NT5C1A IRF7 CASP8 GSTM1 ZNF587 ST8SIA1 TULP2 MMP25 NME4 MPP3 SCUBE1 DNM1L CRELD2 NAE1 ST3GAL5 ALDH1A3 PTPN22 CLTCL1 CAMK1D XKR9 ERVFRD-1 NCAPH2 IFITM1 ZSCAN2 CSDC2 ABHD4 TNFRSF10C ZNF341 ERGIC1 WNT2B METTL21A RASGEF1C COL17A1 DEPDC5 HSD17B8 TTLL1 ZNF30 CAPN9 PROM2 MORN4 WDR37 TBC1D24 LRRC45 GDPGP1 LPIN3 PNPLA3 COL4A4 LY86 SMIM19 FSHR SMARCB1 ALDH3A1 SUCLG2 IGF2BP3 FLVCR1 NAGS GPR155 C11orf58 SCN7A POU2F1 MRGPRE C4A SLC35B4 GALNS BAIAP2 ABLIM1 FAM120B KRT78 CDA PXMP4 YPEL1 ISCU SAMD10 RIPK4 ACBD5 SCAND1 BANP SAYSD1 KRT85 GZF1 GPIHBP1 TXNDC5 DSCC1 AKAP10 TTN HEATR6 HTR1F PBLD MAX HBZ R3HCC1L CCNE1 PTPRE GDPD3 H1-3 FAAP24 BATF3 FICD COL5A3 CPLX1 SLC22A16 LY6G5C PECR DBI MMAB GRINA VAPB C3orf52 QRSL1 EPO INPP5E MEI1 SOST CREBL2 FXYD2 CEP68 NIBAN2 KCNJ1 HSD17B13 BACE2 PRPF6 RECQL5 TNR SMURF1 ZNF331 CEACAM8 EPHA3 PCDHGA9 ERBB2 TTI1 DHX38 ANK3 TSGA10 KIAA1217 FAS PPP1R1B MAB21L4 SEC14L2 UQCRH HSPA4 ZNF74 TP53TG5 KLHL26 DNAH1 DDX11 EID1 BPGM AGPAT3 RPS26 EMC8 DIS3L RPUSD1 FNBP1L UCHL3 GLP2R ELF5 AKAP8 DLEC1 GFRA4 OPRM1 PRPH2 HLA-DOA TNFRSF4 POLDIP2 ZSWIM2 TMEM230 ERMAP RIMS1 B3GALT6 C19orf33 MRNIP DRC4 PHYH EPHA10 BIVM LRRFIP2 IFT56 EIF3B GCH1 GNMT KRTCAP3 KRT9 F7 S1PR2 TLCD3A CACNA1S EMC1 GPR55 ALG8 MB THEM4 PRRX1 DPY19L4 OVOL1 ADAM33 LAYN FTSJ3 ATP5IF1 WWOX NOCT PDZRN4 PKD1L1 EVI2A C2orf42 TAPT1 NEUROD1 XRN2 GNA12 SPATA31G1 ZBTB25 UPF3A SPATA33 CWF19L1 AQP9 MEOX1 MOCS2 LRRC2 U2AF1L4 IGFLR1 ZNF696 ACOT11 CENPO MYOZ3 FSAF1 SS18L1 WRAP73 FANCE MALL RPL14 C19orf12 SULT1A1 HAPLN4 ODAPH H2BC3 ALKBH1 BLTP3B RAPGEF1 HS1BP3 SLC25A47 PIGP H2AC7 MRRF GEN1 ACOT4 PBK DTD2 DENND10 EREG TOP1MT TOP3A COA7 ABCC5 RUFY4 MCPH1 TRIM6 LGMN THYN1 APTX PNMA1 LIN9 BPI MYO7B TBC1D2 MEIS2 STIM1 OAS3 LONP1 PCDHGB6 TAFA5 SNRPC MPI SCO2 RBBP8NL GRHL2 GPNMB SLC2A8 TACC3 HAX1 NUDT13 NEK5 GALNT3 CD164L2 PANX1 IFT88 ZGPAT MRPL53 FAAP20 TOP3B BTN3A2 PLPP1 FDX1 IVD ASCL2 TTC38 CNBD2 GCDH AFAP1 EDN3 TH AKR7A3 SLC25A35 SLC38A8 SLC7A8 SLC43A3 KRT83 AFF3 DUSP7 DDX43 STAP2 GAS2L1 PAOX EXOSC5 PPP2R5C TUBB PCK2 GOSR2 UBXN11 TNIP2 DNAJB5 UBFD1 SMIM29 ZNF670 SESN2 CARHSP1 FADS2 MAP6 ARVCF AXDND1 SUSD6 CSTF2T NT5C3A PHF2 ADGRE2 KRT80 MALT1 TRIM7 YDJC MSRA SLC24A4 MTHFD1 MOGAT2 NOTUM NUDT6 PCDHA9 CASQ1 SIAE ICE2 DMAC2L L3HYPDH PAX8 TRAF3IP3 SELL APLNR TRAPPC4 BORCS7 COPS8 UTS2 DNPH1 HACD2 PCMTD2 LYRM4 TPGS2 ABCA2 PPAT CNTNAP4 CAPN12 CD55 IKZF3 WNT8B SLFNL1 KCNAB3 TPSD1 VPS26A RFX4 TMED6 ASB13 SMYD4 ADSS1 HSCB LCK P2RY2 ELN BCR SIRPB1 FCHSD1 THEM6 CST5 PCYOX1 PRTN3 KLRG1 LFNG FARP2 IL16 PSEN2 USP14 SPATS1 TIRAP NRTN HSBP1 FCRL6 TTC33 TAF1C DENND4A PRPSAP2 BMP7 MYO15A SLC22A7 ADD3 PTPRN2 STAMBP CLN6 MON1A NUDT9 ANO7 HAGH LEMD3 THG1L UTP20 CETP KIF21B LHPP STING1 SART3 PPP2R2D ZNF124 SORBS1 TSC1 PPP2R2C PCDHGB4 FASTKD4 CDKN2B LEMD2 KCTD15 AGPAT2 TOM1 C1QTNF12 TGM3 CELF4 C1QTNF6 CHST8 KRT36 SEC14L1 DDX20 NCBP3 ZNF404 RHBDD2 HCN3 FASTKD1 PHACTR4 TSPYL6 GNL3 KCND3 RABGEF1 PDE6G HAP1 KCNG1 LCN8 IL27 TCTN1 NLGN2 RPS15A RPS23 ARHGEF10L GABRR2 SNTB2 ARHGEF7 LACTB TIMM10 STK11 DDX55 PEX19 CCNDBP1 CLCNKA ANXA6 NNT ABTB1 ARHGAP11A YIF1B H1-6 IZUMO1 TTF2 EIPR1 PROC DVL3 CD300A PRR5 EFNB2 TIGD6 ABHD17A DRC9 CYP27B1 DHFR ZNF517 PPIP5K1 MYH9 PKD1L2 CKLF REEP6 MED4 BDH1 TDRP ST7L LRRC59 C17orf75 C16orf89 LRRC56 LRRC8C FOLR3 TUBG1 LIMD1 VSX1 PPP2R1B VENTX EIF5 DCANP1 B3GAT3 POLR1H SMOC1 CAMSAP1 DUSP22 PPP1R14B ATG4C ZBTB16 THRA PLVAP TXNL4B ESS2 COLEC12 LSP1 KLK10 FAM107A E2F6 SETD3 NPPA FIS1 LRRC4 KCNK3 RETSAT AQP7 GP6 PGLYRP3 WDR55 TTC23 CBFA2T3 LSS CARD14 ONECUT1 TFPI2 GTF2A1L ABCA7 DICER1 ALDH6A1 LST1 ADARB2 CCT5 ADRM1 IKBKE NRAP BRD10 PDE4B SNAPC1 FLNB PDP2 SLC12A3 CPVL BBS12 ADHFE1 PCDHB2 CGB1 DISC1 DNAJC12 SLC46A2 TCP1 PPP3CC ZAP70 PANX3 ARHGAP8 CST6 MAN2B1 CDK5RAP2
